Gene lists read by software from the paper's tables and supplementary files (Rummagene). Names were converted to human gene symbols, whatever the organism studied; row order is not kept.

Genes (1450): RWDD4, HSP90B1, ARHGAP23, GAMT, UQCRQ, PKM, APH1A, POLR1D, PAX9, RPS20, GIGYF2, MRPS30, SELENOW, RAB13, OAZ1, FRG1, TSTD1, RPL23, SARNP, CDC20, NUTF2, MLYCD, SCNM1, PRKAB2, PPP1R13L, DDX17, MPDU1, COPS8, RPL35, PFDN2, TIAL1, NABP2, CMBL, NDUFA9, NDUFS8, MEAF6, CMPK1, TXNDC12, CENPV, KDELR3, TTC38, EEF2, CSTB, HSPA5, BORCS8, EFCAB14, HDAC10, CLTA, RPL6, POMP, SH3BP4, S100A14, EGLN3, SIRT6, CLPTM1, RNF170, AHCYL1, TWF1, DPCD, RPL31, DNPH1, BAX, PRDX5, LMAN2, S100A2, NOP53, ARNT, CLTC, WDR83OS, FUOM, PSMC4, EIF4EBP1, PPIH, ATG101, HERPUD1, CCDC6, BCCIP, PGM1, RPF1, RPL19, LLPH, LSM10, LRRC26, TXN2, ELOB, EGLN2, ECHS1, HIF1A, PFDN1, RAB7A, VEGFA, FNTA, CAP1, GET3, BTG1, ATP5F1A, HSD17B8, CHP2, UBL4A, RHBDD2, CMAS, IDH3G, ZNF414, TPRG1L, PGAM1, SAMD4B, NSA2, NDUFB1, TAF9, RAB24, MCCC2, TNFRSF1A, KGD4, POLR2L, PLXNB2, CCT7, POLR2E, COPS6, EFNA3, POMGNT1, SYTL1, YWHAE, RABAC1, TMC4, ZNF207, SYNGR2, TMEM72, SLC3A2, EBP, SCAMP3, SLC1A5, CISD3, OXA1L, PSMB7, AAMDC, U2AF2, ZNF358, ETFA, HOXC8, BTF3, QSOX1, MFGE8, SPRYD3, MPRIP, HNRNPUL1, PYCR3, RPS28, KMT2D, PPP6R2, NDUFA12, ROMO1, MOV10, ZDHHC12, PSME1, EIF4A1, NDUFS7, C1orf122, HMGB2, FLII, MAST4, COX8A, GDI2, NDRG1, IGFBP6, SFRP1, CS, PRRG2, S100A16, ANXA7, RANGRF, COPE, SLC67A1, GLMP, RTN3, SPG7, ATP5F1E, RPS11, GRN, TRIM29, CHMP2A, SNRNP70, MRPL52, ELOVL1, SRSF11, GNAI3, FLAD1, GOT2, PARK7, SLC25A39, GTF2E2, PATJ, GBA1, AP2S1, BPNT1, LSM14A, PSMG4, PKP1, MRPL54, CDK5, P3H4, VEGFB, RPLP1, LYPD3, FAU, RHBDF1, MAGOH, COPZ1, G6PC3, LONP1, ACTA2, WDR38, TMT1A, UBN1, HIGD2A, NDUFB11, PTGES3, EVPL, MT-ND4, TAGLN2, ESD, EIF4G2, FAAH, CTSB, AMACR, RPL24, RPL32, MED25, BLOC1S1, COL6A2, TMEM205, TIMP3, LAMTOR2, PSMB3, SDF4, ATG16L1, PIP4K2C, NDUFA6, GABARAPL2, PIGM, RPS8, NFYC, SF1, PRPF38B, CDC42EP1, S100A11, RPS9, ENDOU, TMSB4X, DRAP1, GAL3ST2, AMFR, SLC5A8, GFUS, HAX1, OSBPL9, GOLGA7, RHOC, ATXN7L3B, LGALS1, DUOX2, NUCB1, KRT5, PDLIM1, RPL3, NAT1, SHKBP1, NDUFS6, ISOC2, AIFM2, CSDE1, CAPZA1, BHLHE40, PFDN5, KIF5B, DHRS1, AUP1, WDR3, H3-5, SCP2, RGS5, METAP2, AP4M1, CTDNEP1, TGM2, DENND10, MAP2K2, EIF2B3, NAT9, KCNN4, LMO4, MICOS13, LGALS4, NECTIN4, ATP5IF1, SNAPIN, COX6C, ANAPC11, EHD2, ATP6V1E1, RFXANK, ATP5MK, CHCHD1, PABPC4, RPL12, CORO1B, REX1BD, SLC9A3, DEDD, FXYD6, CLUH, CLPTM1L, RPL18A, PSMC2, DAP3, DPM3, MT-CO3, BNIP3, FADS6, RPS24, AGO1, SLC39A1, CINP, HSD17B2, LGALS9, DAPL1, NDUFA10, MRPS21, CYC1, EIF4EBP3, MCRIP1, STXBP3, SOX15, OGDH, RPL21, CYCS, AK4, CDPF1, EPHA1, FXYD3, CCT3, PHF5A, ZC3H12A, TMEM208, D2HGDH, PRSS27, RBM4, ARFGAP3, CUL4A, NDUFA3, PRPF3, LGALSL, UBE2S, THRAP3, TM9SF2, HMGCS2, UROD, RWDD3, GAPDH, NAA38, UBXN8, MSMO1, GPC1, FADD, VPS26A, ATP1A1, PNKD, SDHA, CCDC28B, TMCO1, HOXC4, TMEM59, ZMYM1, PSENEN, RPS21, BCL2L13, FAM234A, SMG5, AMZ2, CD53, RPS5, GPT, TARS1, ARHGEF4, UXT, KLF4, SMAP2, PCED1A, EFNA4, ATF6, GBP4, ACOT8, MGST3, PMF1, ATP5MC1, GGT6, USE1, ARPC4, SRXN1, GJB2, TUFM, TMBIM4, MRPS11, UQCRH, BCAS2, CALR, LSM6, PSRC1, PCDH1, CC2D1B, CHMP6, SVBP, PIN1, SLC35D2, PPP2R1A, ZYX, RABEP2, PLP2, TCEANC2, TMEM91, ATP5PF, TOP2B, DHRS7B, PSMC3, NDUFV1, AP3M1, CBLC, TMEM141, S100A10, SORT1, ST13, MRPL58, CNBP, COG8, DRC12, EPHX1, PCYT2, TMED5, ZFAND2B, CGN, TAF10, PEX11G, RPS12, APEH, TPM3, TMC6, DCAF11, TOM1, RPS4X, MVB12A, BAIAP2, STK25, LAMTOR5, PLIN3, GRWD1, TLE5, ECHDC2, CPT2, DDX39B, RPL30, VPS25, ATP6V0D1, MT-ND1, SLC25A11, COX5B, STAP2, RAP1A, HNRNPH3, WNK1, CRTC2, RNF181, SULT2B1, MCM5, COX4I1, UBXN6, EVA1B, RBM42, ABHD11, RNASEK, SEC61A1, POLDIP2, MRPL24, DEDD2, H2AZ2, EIF6, ARL1, ACAT1, RPL18, TTF2, MRPL45, SNU13, CMC2, VPS72, EXOC7, OVOL1, KRT17, NUCLEOLIN, C1QBP, RPSA, MAP1LC3A, GPS2, VPS29, CEPT1, TECR, GABARAP, KCTD1, PTMS, RNPEPL1, CAVIN1, UBE2F, ATP5F1B, CYB5R3, ATP5F1D, NIT1, DHRS11, COQ9, RPL15, IGFBP3, MRPS18A, ATP6V0B, MRPL22, AURKAIP1, RPS15, GADD45A, TSPO, BSG, ATP5MC2, FIS1, ARRDC4, RPLP2, S100A8, ANAPC15, CRYZ, PPP2CB, HMGB1, CCL14, TTC22, ITPA, PA2G4, SNF8, TMEM120A, MPZL2, STXBP2, MLX, BLVRB, KRAS, RPS7, PPP1R14B, TCEAL8, TRAPPC5, WRAP53, CBR3, STOML2, RPS3, FAF1, MVD, USP8, ATP5PB, S100A12, PAQR6, DSP, MRPL9, CARHSP1, AQP5, SQOR, HIPK1, STAT3, ANP32E, PSMD4, NUDC, MBD2, GSTM2, TXNRD1, C1QA, APOE, TUBG1, ELMO3, RPS10, CLPP, NCOA4, ZNF575, DNM1L, EIF3G, COL17A1, UAP1, TKT, HNRNPF, CD9, MRPL34, CLK2, COX5A, PDCD4, PKN1, GPS1, CYP51A1, TMEM134, TOE1, RALY, USP1, FUS, RPL11, RPL36, DAZAP2, RANGAP1, PHB1, DR1, RPS29, ELP5, UHMK1, RPL37A, SLC35B1, ARF4, JOSD2, PAFAH1B3, SINHCAF, SHMT1, BACC1, CYBA, PPP1R7, DTYMK, RTF2, SRSF3, NDUFB6, DYNLL1, BAG3, PRXL2B, ARMC7, VDAC3, ORMDL2, IFT27, ISYNA1, SLC71A1, NMRAL1, RPS16, TUBB3, H2BC21, GOLPH3L, KARS1, KRTCAP2, KRT3, UQCR11, UBXN1, TAF13, PAWR, CNN3, EIF3D, SH3BGRL3, CD74, EIF5A, ADSL, SUOX, ACSF2, KRT19, DCTN2, TMEM125, MRPL37, PACSIN2, CTSS, EFS, AKT1S1, MAP7D1, ANK3, DERL2, EEF1A1, NDUFAF3, APRT, CFD, ITGB4, CNPY2, MYL6B, BAG6, RAP1B, CYB561D1, ETFB, SSR2, SELENBP1, CLIC1, DGCR6L, TRPM4, RPL26, YIF1B, ARSA, GHITM, NDUFB7, PHPT1, CAPNS1, LSM7, GTF2B, UQCR10, CD3G, HMGCS1, AARSD1, SLC25A3, SCLY, PSME3, IGSF3, EGLN1, TSPAN31, GNG12, COX6A1, B4GALT2, CD2BP2, SF3B4, EEIG2, KDELR2, CALCOCO2, POLR2I, HOOK1, VCL, SCO2, SARAF, P4HB, PSMB4, CCER2, PSMC5, TCF25, ANKH, FAM32A, SUB1, PTOV1, DSC2, FTL, RPL23A, UBA1, LIN37, MGST1, HDGF, BNIP3L, ESRRA, GLRX, SF3A3, VKORC1, MRPL28, TACSTD2, GADD45GIP1, SH3GLB1, F3, EBNA1BP2, RPL36A, FCER1G, DYNLRB1, TRIT1, IRF3, LDB1, RPLP0, UBE2N, TM2D2, RHOA, VPS28, ALAD, HNRNPA1, TMEM54, PTPA, MED29, RPL37, DHCR24, ACTN4, CRIP1, COPA, MT-ND4L, PTEN, SARS2, ATF5, MYH9, DNAJA1, CNOT7, HMGN1, RRAGC, FKBP4, NPM1, SET, CTH, PWP1, AAMP, B4GALNT3, TEN1, SELENOO, SEC24C, MIER1, TAX1BP3, PPARG, UBE2E2, ANKRD22, EPN1, ACAA2, ARHGDIB, MYL9, MMACHC, RPS27, TOMM7, PPIE, MRPS25, NUDT4, XPOT, RHBDL2, PRKAR1A, ACP6, MT-ATP8, SDC4, TUBB4B, USP40, ANXA11, SEC13, MYL6, RPL13A, TMEM11, MT-ND6, LYPD2, NDUFA7, IARS2, CKB, ATP5PD, HK1, NKPD1, MTERF4, AHNAK, FCGR3A, DAP, ABHD17A, RABGGTB, TBC1D15, MRPS12, TPT1, UCHL3, EEF1D, MT-ND2, LTBP4, ECH1, USF1, PLPP1, ATP5MJ, IGFBP4, CIAO2B, NUDT17, TOMM40L, PPCS, SH2D4A, UBAP2L, EIF3K, DENND6B, SPRR3, DUSP7, LDHB, MRPL27, BTG2, ALKBH6, ERCC1, MFHAS1, BANF1, HDLBP, FDPS, MAP4, MTX1, DDRGK1, GSTK1, CTPS1, TMA7, TYROBP, GNG5, NAP1L1, DENND2D, HBEGF, STAT6, PRDX3, TM9SF3, H2AJ, CTDSP2, FOXJ3, NAPA, NCAPH2, SLC25A24, RNF220, MRPL11, ACADM, RIT1, MTFP1, MYO1C, RPS26, PI4KB, SLK, RPL13, UBAC1, TIMM23, PRR5, PITX1, PDCD6, GNB1, KLC3, JUP, C1QC, COX14, PGD, SHC1, EIF4A3, RAPGEFL1, EEF1G, PPFIBP1, NFKBIZ, PSMC1, ATP13A1, BOLA1, GALE, MT-ND5, LEPROTL1, HECTD3, RNASEH2A, DUSP12, NPEPL1, RBM4B, PRDX2, DUSP23, MRPL14, KDM4A, SNX8, RBX1, CTBP2, NDUFB9, SFN, RHBG, LYPD5, SMARCC1, DMAP1, GPBP1, PGLS, LRRC40, CCT5, SDHC, PFN1, M6PR, CALML5, TMBIM1, SSR4, SEMA4A, SAMM50, SPINT2, PIH1D1, PMVK, POLR2F, NRDC, RPS18, C1QB, VWF, PRDX1, MRPS2, ENSA, IFT22, EIF4B, PLD3, PNKP, TST, RAB25, UBA52, CHMP1A, S100A1, ETFDH, EPS8L1, ZRANB2, SLC12A7, PEA15, PHB2, CHID1, TIPARP, PEX19, STK24, VAMP8, MRPL10, TTLL12, CISD1, TOMM22, ZNF316, NDUFA13, TMPRSS11A, TEF, TRMU, SNRPB, TPGS1, NACA, TPI1, DSG3, HSDL2, SERBP1, DCTN1, NOLC1, HSD17B10, TOMM40, EIF1, PRPF38A, NGEF, SLC16A1, RACK1, ACO2, SSBP1, GCAT, RPL9, AHCY, RHEB, MICU1, VCAM1, RPL28, CSAD, PFDN6, CFDP1, NRAS, SAR1A, KRT15, ABCD3, ACAA1, ALDH2, EXOC3, EMP1, STRAP, PCBP2, FAM204A, LAD1, MRPL38, RPS14, CHD4, SERPINB2, SPCS1, TSFM, YBX3, RAB5B, RPS19, GPSM2, AGO4, GNL2, UBE2Q1, HDAC5, ACADSB, ING1, GLRX3, RPS6, MRPL2, ZFP36L1, PSMD8, FKBP8, TMEM167B, TMBIM6, NDUFS2, TRAPPC6A, NSUN4, MCL1, RPS3A, BZW2, PRCC, UBL5, PGLYRP3, UBE2M, DUSP1, EIF3I, NUPR1, NAXE, ATP6V1F, TOMM20, ADAR, OVCA2, THAP4, ILF2, IST1, METRNL, IGLL1, SUCLG2, TMED2, RPS2, IPO13, PRSS8, TMEM171, MCEE, COXFA4, RPL29, CORO1A, RPL4, UGT1A1, NAPRT, SLC35A3, MRPS23, PPIF, COX17, HNRNPL, PRPF19, TIPRL, NR4A1, GMDS, COQ4, PTGFRN, HSP90AA1, WARS2, MLF2, PPP3R1, PLPP3, DNTTIP2, CCT2, HMGCL, ETHE1, UFC1, RNF167, ACSF3, BNIPL, ADPRS, EFNA1, DHPS, GOLPH3, HSD3B7, FH, ANAPC16, TRABD, RBM8A, ST6GALNAC2, FBXW11, ATG4D, OS9, PDLIM2, CERS5, RCAN1, ACTR1A, NDUFA2, MRPL55, TIMM50, ERGIC3, COPS7A, COPS9, ATG4B, SNRNP25, RPS17, SOD2, SERINC2, BCKDHA, NHERF1, DENND2C, ASPSCR1, SHMT2, MRPL51, MNMIP1, P3H3, TMEM79, KDELR1, HINT2, SLC50A1, ATP5PO, SDHB, SPIRE2, POLD4, SFPQ, DPM2, GRAMD4, ATP6V0C, WLS, EIF3L, SSRP1, ITM2B, TIMP2, MIEN1, RPL5, CTNNB1, PIGL, DNPEP, SRSF2, GSTM4, SREBF2, GLG1, PSMB2, TUBB6, MRPL40, SYNGR1, CROT, ERCC2, DDX3X, GMPPA, PRMT2, CDC42SE1, ZNF580, MPZL1, PSMB6, CNOT3, NCSTN, MATK, PPIA, MINDY1, SND1, ECSIT, RNF11, RPL38, TRAPPC1, PLCD1, HCFC1R1, PSAP, ALAS1, AHSA1, IGFBP5, EMP2, ENDOG, THRA, RPL10A, SURF1, SPATA20, PRKCSH, PRELID1, OCLN, BIRC5, TMEM101, AKR1A1, KRT72, CACHD1, MRRF, HMSD, COX6B1, ABLIM1, NT5C, BTF3L4, ALDH4A1, CHCHD10, MPC2, CDK4, TMEM256, CHI3L2, LDHA, MT-ATP6, CST3, GEMIN7, RPL27A, SPC24, NDUFB8, LMNA, CYP26A1, FKBP2, MKNK2, MANF, PPA1, DGKA, LLGL1, TMEM147, FOSB, EIF3C, ACP5, F11R, NR2C2AP, WASHC1, CTSZ, CMIP, COX7B, EIF3A, CLDN1, PHLDA1, PLAAT3, MIF, HMOX1, CD320, FXYD5, SEPHS2, USP24, TARS2, CYB5B, ADAM15, FUBP1, ACOT11, EIF3M, EPS15, PSMA6, GYS1, ADGRL2, AK2, PAPSS2, TRIM28, ECM1, ALDH9A1, SLCO1A2, SNRPD2, FAABTP, ERO1A, BCAP31, S100A4, NDUFV2, CCND2, IRF6, RPL27, BAD, ACADS, HYI, ATP2B1, NHP2, ABHD14B, RPL14, STK40, SLC38A2, A2ML1, MICALL1, GSS, RPS27L, VAV3, ARHGDIA, CYTH2, SERF1A, PALMD, ARFRP1, EXOSC4, ATF4, LPAR2, GPAA1, ATP6V1G1, NDUFA11, NQO2, HOXC6, SLC61A1, CYB5R1, DDA1, GSTM1, CERS2, SYMPK, EGFL7, KPTN, UBE2I, ISG20L2, NSMCE1, RPL39, RPL10, CHKB, GPI, RPS25, PPIB, CENPM, INTS3, ATP1B3, DBNL, IRX3, PAIP1, CD82, SIRT2, HSPA8, SDF2L1, TALDO1, PGAP6, HTRA1, NDUFS4, PPT1, RPL7A, CLIC3, CD58, COA3, PKP3, MRPL12, IMPA2, HSPBP1, HMOX2, CHTOP, MRPL41, EIF4A2, ZBTB7B, SLC14A1, NUMB, PMPCA, JAK1, TBCB, SPCS2, ALDOA, TMEM160, SLC25A25, RPS13, PHGDH, EDF1, ARGLU1, RCC2, CUEDC1, LRRC8D, PLPP2, YBX1, CD63, TMEM223, YIPF3, CLCA2, FBL, MACF1, RARG, ERLIN2, MRPS16, NDUFS5, STX8, EIF4EBP2, MED8, PLK2, ERRFI1, MPST, UQCRC1, SMIM12, RAC1, AHCYL2, RAPGEF3, CTU2, NDUFA8, PUF60, EMC6, CFL1, MRPS33, RARRES2, PIP5K1A, SPARC, ERLIN1, SACK1F, PLIN2, ANXA8, LYZ, CREG1, VDAC2, H1-0, LAMP1, LPCAT3, POSTN, PSMD3, NASP, ABHD17C, ACADVL, PPOX, PRMT1, LEPROT, RTCB, ZYG11B, ATF3, TGM5, H3-3A, GALK1, CSNK2B, DLG2, PSMB10, COASY, TMEM204, CLTB, PTPRF, NEDD8, FARSA, BCAM, FGFBP1, PIGK, ESRP2, NDUFB10, ATP6V0E1, MCRIP2, HNRNPA2B1, POLR3GL, KLF5, GSR, RPL8, RPS19BP1, FRRS1, NOB1, NNT, KHDC4, PSMA5, NELFE, CCDC124, SMDT1, RFNG, RPL17
Column: 41598_2018_37397_MOESM5_ESM.xlsx-EDGER_TRANS-Unnamed_2
Caption: lane effect on the given data. In other words, as shown in Dataset S3-(2), **S4-(2)**  Dataset S3-(2)

Genes (2008): PAPSS2, MAGIX, SACK1G, MRPL18, MACROH2A1, HSP90AB1, CHMP5, AP2M1, EMC3, FOSB, SAT1, NUMA1, STX7, NDUFA5, RPL31, CNN2, EHD1, TXN2, DYNLT1, PSMD5, BCCIP, PTPN11, FURIN, CA12, RAB1A, BNIP3, DHRS7, TPM4, PRDM1, S100A4, STK38, PSMC2, ERP44, LMO4, NDUFS8, ACTR1A, RTN3, ADAM15, EPHA1, UGDH, PIP, RAB25, CLU, EIF4G2, SDR16C5, PPFIA1, SNRPA1, TOB2, SCLY, TUBA4A, SEC23IP, UBC, MRPL21, TAGLN2, ENPP3, SUCLG1, UBAP2L, GNAS, CLPTM1L, DRAP1, PPP2R5A, RBM4, NDUFAF3, UBE2L3, MPC1, EZH2, IDH3G, RPS12, RPS4X, STT3A, SERPINB1, BNIP3L, REXO2, ECHDC1, COX7A2L, G3BP1, KRTDAP, ARFGEF1, LMO1, GSTK1, ACOT2, MRPL40, TLNRD1, ATP6V1B1, SRGN, KGD4, ANAPC11, MACC1, IL1R2, GNG5, SACK1H, TMEM125, CEBPZ, MFSD6, H2AJ, RAD23B, SNX3, TRAPPC5, PRPF38B, FAM177A1, LARP4B, KBTBD2, PSMD13, GALNT12, SLC25A28, UQCC4, NUCLEOLIN, PPP6R3, GRK2, NRBP1, KCTD5, GAPDH, GRIP2, ABCF1, PIK3CB, CDK11B, TM9SF3, NXF1, ETF1, SLIRP, ELOVL1, KHSRP, NASP, RPS15A, PRDX1, RPL39, SPCS1, CBR4, PGM2, NDUFAB1, SPPL3, SOX13, DDX21, OARD1, D2HGDH, UQCRH, FCHO2, DCTN3, FKBP1A, SF3A1, LYPD2, WDR26, CMTM6, S100A10, FKBP8, MECOM, UBE2R2, USP9X, MEMO1, SP3, ARPC5L, IL6ST, LRP10, NT5C, SEC62, VTA1, NGLY1, NDUFB1, NDUFB3, APOD, MNMIP1, MESD, NMD3, YWHAQ, KDM5B, DDX3X, NDUFB7, SRPRA, HSD17B12, SNRPD1, TMEM14C, SPATA20, FASTKD4, SQOR, PRXL2A, APEH, RNF170, MSMO1, SLC14A1, PLP2, MEAF6, AP3M1, PDCD6, DNAJC3, RPS15, DHX15, YY1, LGALS4, PABPC4, HECTD1, ACSL3, TIMM17B, GTF2E2, PPARG, MTA2, EVL, SYNCRIP, SEC61G, RER1, SLC25A36, NCOA4, ATP6V1G1, TOMM22, SLC12A7, ACADS, MAPRE2, RNF8, AURKAIP1, PGRMC2, UTP6, FHIP1A, INTS11, B4GALT2, DSC3, ANXA5, HNRNPH2, RPL35A, GHITM, PCCA, AQP5, RELA, XBP1, ZDHHC13, BTF3, LGMN, UBL3, MRPL23, HSDL2, KLF3, RPL18, PABPC1, IFRD1, GLTP, CHI3L2, PHGDH, TPRG1L, CFL1, KRT15, EIF4A2, PPP2CA, ASRGL1, PTP4A2, ABCE1, EPHX1, SHB, AUP1, ATP2A2, CTSB, LMO7, COPB1, IER3, SEC13, POLD4, APIP, EIF1, AMD1, HOXC8, MRPS10, DHPS, SEC61A1, BANF1, INIP, PUM2, GNB1, UCHL5, PSMA3, TARS1, ARLN, PDLIM5, NPTN, SCO1, RSL24D1, MRFAP1, PAQR6, ARHGDIA, ALAS1, RBP2, SYTL2, TAF1D, RHOA, WSB2, NCSTN, RPL15, EIF2S3, SOAT1, PPP1R15B, SSR3, ACTR2, KMT5A, CANX, TPMT, IDE, HNRNPAB, TRA2A, OSBP, USP7, MRPL32, EIF5, TAF9, IPO7, HMGA1, GSN, GNAI1, TRIM29, FDX1, BPNT1, NIPSNAP1, SLMAP, RMND5A, RPL27, VPS36, CIAO2A, FAM3D, ABTB1, BAG3, CD3D, GOLGA7, CYP1A1, RPL35, SEPTIN7, H1-10, UQCRC1, STMP1, LCMT1, UBE2J2, FGFR2, ARPC2, GBA1, PAK2, ATF4, USP19, REEP3, CYFIP1, GNAI3, TMSB4X, TSNAX, EIF3A, AKR7A2, CYP26A1, MED8, NCKAP1, HK1, UBE4A, PLS3, PNN, RPL18A, CAPN2, ACAD8, VPS29, SNRPD3, PLEKHM2, CDH13, ATP6V0B, KLF6, TMEM45B, GLYCTK, ANK3, NDUFA1, MAP3K1, ANP32B, TADA3, CLTA, FPGS, UGT1A1, USP4, LEPROTL1, FGFBP1, MMAB, UQCR10, CAPRIN1, SSBP1, MT1E, PAK1IP1, USP1, KLHDC3, PSMD7, ASMTL, AIMP1, SENP2, SMNDC1, AP2A2, ATP6V1C2, TFB2M, CINP, SREBF2, UBA52, MYD88, CBR3, PDS5A, INF2, SMG5, MOB2, CYB5A, ZDHHC5, CHCHD3, RALGAPA2, CDK9, MYC, EPAS1, SULT1A1, CHMP2B, PPIF, ANXA1, ARGLU1, CD164, CS, IRF2BP2, HADHB, LDB1, CDC73, GMPR2, HIP1R, GBF1, MRPS27, ABCB10, KLF4, TMEM254, SUCLG2, GTPBP4, ATP1A1, PRRC2A, DNAJC11, RNF145, MAPK13, IFNGR2, SAMM50, ATXN2, DDR1, NUFIP2, MRPL3, CALCOCO2, CCAR2, RPL14, FKBP2, TRIM62, GAL3ST2, ZFAND6, TES, ADD1, RPUSD3, KRTCAP2, EIF4G1, POLR3GL, COL4A1, UFSP2, BCO2, AGPAT5, KHDRBS1, ETFDH, PAFAH1B2, TCEA1, CNBP, SET, GPBP1, VEGFA, NDUFA10, RPL10, KRT19, HMGCL, SACK1F, PLVAP, U2SURP, NAP1L1, SETD5, DIAPH1, FAM91A1, ADNP, IGFBP7, TAB2, PUS1, ATXN3, TCEAL8, EI24, LEPROT, DAG1, HSPA1A, FAM204A, ARHGEF5, ARF6, RPL24, PLA2G4F, SCD, ZFYVE21, CD55, ARRDC4, SPTSSB, SH3D19, GADD45A, FNBP1, BHLHE40, BECN1, TMEM167B, CA1, RPL29, PLBD2, LDHA, MCCC2, EWSR1, PLCG1, SMS, AHCYL2, COLEC12, PDHB, PSMC3, TMED4, CFDP1, SEMA4B, GTF2A2, VPS28, CAB39, MYZAP, PDIA4, CPOX, VMA21, RPS3, MRPS33, HSPD1, PABPN1, PGK1, GOLGA4, MINDY1, FIP1L1, TRAM1, COX15, SARAF, VPS11, USO1, CAP1, PFDN2, HIF1A, OGDH, EIF3H, TMEM171, YIF1B, HSD17B4, H1-0, RBP1, ARHGEF12, UBE2D3, CDK2AP2, SLC31A2, AKR1C4, SACK1B, SLC25A25, NPEPPS, FLNB, NT5DC2, RPL7A, ATP5F1E, YWHAZ, DNAJC21, HNRNPH3, MAPK1IP1L, ZDHHC4, CLCA2, KCNK5, ACTG1, MYL9, MALL, ATG5, COPA, UGP2, PPP1R7, NTPCR, CTTN, CHMP4B, KLHL21, HNRNPDL, BCAP29, TIPRL, HNRNPU, RPS24, TAF10, CCDC51, VDAC2, AHNAK, IARS2, SMC3, ATP6V1D, SAP18, S100A14, CAPZB, LAMTOR3, SLC25A34, SRSF1, ARIH2, FTL, SERPING1, CSK, TP63, TSPAN3, MAT2A, H2AZ1, TUBB6, CMPK1, PPP4R3A, RPL3, PTPN2, ILK, IL1RN, RPL19, NET1, EZR, DSG3, NDUFS4, ZBTB7C, DHRS4, THAP4, POLR2I, ECHS1, BET1, IL20RB, H2AX, RNF10, UBXN8, BDH1, PAM, ARID4B, FIBP, SOX2, LAD1, PRKCH, MRPL9, HSPE1, EPRS1, ACTA2, BSG, ATP5MC2, MT-ND4L, VDAC3, SQLE, TAF15, RPS18, ARL3, TMED2, DLD, COMMD6, ELF1, TKT, MORF4L2, ASAH1, ENSA, SFPQ, APP, TARS2, SSRP1, PLA2G4D, ACTR3, ID1, MGST3, SEC31A, GSTP1, EIF1B, EIF4H, S100A1, CCT4, HIBADH, HDGF, MTX1, PPP4R2, SELENBP1, TMCO1, CYP1B1, SERINC3, CDC42EP3, SERINC1, ABHD17C, EFCAB14, RPS6, TECR, RNF11, HMGCS1, ME2, KCNK7, PCBP2, MLEC, NHERF4, CLIP1, RPL9, DNAJA1, RHOG, AVPI1, ERCC1, TARDBP, FAM20B, ADAM10, PMPCB, GORASP2, SH3BGRL2, KRT5, UQCRB, COPE, PICALM, COL17A1, RSL1D1, RUBCNL, SELENOT, UGT3A1, SON, SRRM1, TGM1, CLSTN1, RPS16, SEL1L, NSA2, MAP4, MPHOSPH10, IL36A, AFAP1L2, GOLPH3, FOSL1, CDC50A, CCT2, RPSA, SRPK2, SLC67A1, TPT1, TIMMDC1, ZDHHC6, RPL4, CSNK1A1, POF1B, HDAC1, U2AF2, CBLL1, SERPINB4, MRPS14, ACO1, ZNF266, C6orf132, DAP, ADI1, DAD1, SS18, ATP1B3, HPRT1, RAB11A, ECM1, KMT2E, SLC28A3, BCL6, SDHAF2, AK6, COA8, SMTN, ZYX, CD74, SERPINB10, EIF4E, SPTLC1, GALNT1, TMEM40, FBP1, TUBB4B, CAST, SPSB1, UBA3, MTPN, DDX6, HSD17B8, PECR, TUBB2B, PSMA4, PPARD, C1orf116, CCM2, ARHGAP1, TUBB, SSR2, INSIG1, PSMG1, TMEM72, RPL8, TPD52L2, PARL, SRPK1, MMUT, NPRL2, GAK, PFDN6, PALMD, MMP14, TMPRSS13, RTCB, TIMM10, BCL2L13, DUSP7, ROMO1, GCHFR, PAFAH1B1, BCAS2, KLF10, PSAP, DCTN6, CKB, CCDC80, HECTD3, BNIPL, PTGR1, MED4, BCLAF1, RPS10, TP53INP1, PKP1, POU2F3, MPPE1, CALD1, CAPZA2, ANAPC16, GJB2, MTCH1, PCID2, MARK2, MGST2, RPL21, TRAPPC4, EIF4B, PITPNB, EEF1D, RPL26L1, LRRFIP2, GTF2B, COX17, OVOL1, FAM135A, MRPS18B, FAH, PKP4, ANXA4, LGALS9, ACADM, H2BC21, SORBS3, TMX3, TRAPPC1, PROM2, ZC3HAV1, ITGB5, GNAI2, ASB2, SFN, ZNF24, CPTP, HNRNPK, PPIB, ELF5, FOS, STN1, TRA2B, RALA, TMEM184C, GOT1, KPNB1, PIGM, SNRPB, CNOT12, AKT1, UBXN1, MAK16, CRKL, ALDH18A1, CD44, RAB27B, SF3A3, H3-5, ERLIN2, CWH43, RPL34, ITM2B, RPL13A, SH3GLB1, IER3IP1, NAT1, SSB, DPCD, DDX17, AFDN, PDCD10, COX6A1, DTYMK, SLC25A3, GSTM4, GLUL, PNP, PGAP2, TMPRSS11D, LDHB, HR, ZNF185, VPS26B, TRPV4, EIF1AX, RAD21, CUL4A, CALU, PLEKHA1, GOLPH3L, ACLY, MRPL11, CORO1B, RALBP1, IDH3B, EIF3K, ROCK1, UBAP1, PSMD6, VDAC1, HNRNPA2B1, ZBTB7B, PSMB2, CD2AP, RPL36A, COX20, SF3B1, BTF3L4, NPM1, PPID, HNRNPH1, DAB2IP, PDIA3, DYNC1LI1, CPT2, LIN7C, LIMK2, FKBP3, EPHB3, HDHD2, PSMA6, EGLN3, SEC61B, MRPL20, IARS1, HSPB8, TMED10, DUSP1, SSR4, MBNL2, SUB1, PMVK, ABCB1, PNPLA2, RPS8, TBL1X, TSKU, LGR4, TEX264, ACAA1, RNF185, OGA, ATP6V1E1, CRYAB, MRPL55, SEC11A, PLPBP, FAAH, PPP3R1, FAM3B, USP8, RPL32, FDFT1, PIGP, ESRP1, IDH3A, CCDC152, XPNPEP1, DUOX1, RAB5A, SDC1, MTFR1, DEDD, SNRNP25, TBCA, RPLP2, CHCHD1, CTDSPL, CLIC1, JUNB, MRPL17, CSNK2B, RPL11, PTMA, NDUFS3, FAM50A, HMGB2, PPA1, LZTFL1, PPP2R5C, CTNND1, ARNT, DAP3, DNAJC24, BORCS8, CNNM4, MRPS22, OTUB1, CD82, RPS3A, PEX3, LPAR6, TPM3, SRP54, LSM8, RPS17, BLNK, TPI1, SRSF5, ZC3H11A, VCL, POLR1D, SLC16A1, RPLP0, PEX16, RBM6, CD151, MPZL3, EGLN1, SCP2, NDUFS2, IL36R, LLGL1, WASF2, IVNS1ABP, RPS27L, PSMC6, MOXD1, MAPRE1, CISD1, DHX9, SOD2, RPL37A, SSR1, PERP, MIER1, PSPC1, SORT1, DUOXA2, PSMA1, UBP1, NFE2L2, CSDE1, ATP5F1B, CUEDC2, F11R, PNKD, CHCHD10, SMIM15, OSTF1, PRDX6, SIN3A, PPIA, EXOC3, ST14, BAG5, RPS25, MACROD1, FAM3C, UBE2Q1, RAP1A, SPTSSA, IQGAP1, SIAH2, NRAS, AMACR, MRPS18A, NACA, FYTTD1, DGCR6L, PSMB1, FXYD3, RPL6, YME1L1, ETFA, TIAL1, FOSL2, SEMA3B, GLRX3, UBE2F, GSDMC, COPG1, FAR1, MYO1B, ISCA1, FTH1, ATP6V1F, HNRNPD, VAPA, HMGCS2, TRIM8, NADK, MKRN1, HBP1, PCSK7, FBXL5, ARHGAP5, RRAGA, NUDT22, DNASE1L3, ATP5F1D, KLF5, LEO1, TMEM128, SDC4, CIB1, DLG1, SNX33, DPM3, CIDEA, SORD, IL36G, DNAJB11, NAXE, HERC3, PRDX3, NUCKS1, ALDH1A1, TFRC, RACK1, MRPL49, ABCB8, ITGA6, RBP4, STRN3, MIF, GLO1, ASPSCR1, CTNNA1, TTLL12, STOML2, GMDS, FUBP1, DALRD3, RBBP8, DDX5, PIGC, HOMER2, PTPRF, OCLN, ATP5F1C, ATAD1, NDUFV3, CPSF7, APLP2, OSBPL2, ATP6V0E1, FBXO3, PCBP1, NSUN2, COPS9, ESD, C1GALT1, ODC1, HINT2, UFC1, EIF6, ACOT11, CAT, LARP1, RPS20, VCP, WSB1, MAF1, MKNK2, BZW1, MAPKAPK3, APPBP2, ARHGEF16, GSK3B, MRPS31, CAPZA1, EIF3M, HTATIP2, PTMS, FOXP1, RHOB, ARL4A, CYB5R1, KRT72, CTNNBIP1, RPS27A, LETM1, CTBP2, FBP2, TRAF6, ATPAF1, NDUFA7, WASL, TXNL1, GNG12, PAIP1, PLPP1, MARK3, CCNK, RAB14, OSBPL9, F2RL1, CISD3, RBMX, COX6C, SRRM2, MYL6, MED28, RNPEPL1, MOCS2, SRP72, EIF5A, NBR1, RAB1B, MRPL58, SF3B4, SLURP1, SERPINB2, CNOT7, TIMM21, MTCH2, NUDT17, SERPINH1, RAPGEFL1, FAS, HSP90AA1, STAT1, FXYD6, SAR1A, UBQLN1, LTV1, FADD, SUCLA2, EMP1, SEC24C, KRCC1, ATP5PF, BCKDHB, JCHAIN, RWDD4, PRXL2B, NAP1L4, GNL2, CERS2, SOD1, TSPAN14, MFN1, SHISA5, SCAMP3, ATL2, TRAK1, HADH, COX4I1, MEA1, CLPX, EIF3D, SPINK5, COX7B, GCNT3, EIF3L, GSR, RBM39, UACA, RPS11, SDHA, FEM1B, MRPL12, HNRNPF, RPS19BP1, DNAJC4, PNISR, CCDC25, SPRR3, MICU1, SRSF9, SAFB2, PDHA1, VPS26A, AAMDC, IPO13, CCDC71, PLEKHN1, ETS2, UBA1, RBM4B, SC5D, SNAP29, HMGN1, PPP1R14B, ZMIZ2, SF3B6, SPCS2, LGALS1, TMEM63B, EFHD2, EIF4EBP3, IDH1, MRPL39, DLG2, MID1IP1, VPS4B, CSRP1, MICU2, RCAN1, SACK1C, SLC61A1, STK24, B4GALT5, COX7A2, DYNLT3, WAC, RPL17, USP30, NDUFB8, DEK, SFT2D1, RPS9, ALAD, LUC7L3, NNT, OAZ2, KREMEN1, S100A16, RPS21, DNAJB6, TSPYL1, GRHL3, CNDP2, RARRES2, VPS25, PIGY, BIRC3, UBE2Q2, RUVBL1, ALDH2, TCP1, ERLIN1, DPM2, FBLIM1, IGBP1, TALDO1, BST1, RAB4A, NDUFV2, SUMF1, RPL26, DNAJC8, PSMB5, TMEM51, PCCB, SMIM20, G6PD, ANLN, POLR2M, GBP4, CRYZ, ERRFI1, RPL37, C2CD2L, SRSF11, INPP5A, MFGE8, APH1A, CCT8, MARCKS, FAU, MRPS2, RNF223, MPZL2, CHP1, TRIM28, PPM1B, HMSD, SUMO2, DENND6B, PHF10, FNBP4, ARL6IP5, B2M, ZMYM2, RHBDL2, CD34, MRPS16, TSG101, ARPC1A, DHCR7, NDUFV1, PRDX5, FAM120A, ALDH1A3, GPAT4, AK1, UBE2E3, UTP14A, MAPK1, RPL10A, HNRNPUL2, PGM1, ARPC5, ATP6AP2, ETFB, ZFP36L1, USP12, PGD, TXN, ESRRA, GRPEL1, TOMM6, DUSP23, OTUB2, SLC26A3, NAMPT, NOLC1, YWHAG, UBL4A, SRXN1, POLR2H, FRG1, TMED7, TAGLN, ANXA8, RASSF5, IL13RA1, RTL8C, FNTA, NGEF, PRKACA, PTGR2, MPV17, OTUD6B, PLCD1, CWC15, IDH2, ZNF207, BAG6, MMADHC, PSIP1, THYN1, CNN3, PEX11G, CD47, ADIPOR1, FUT4, SDHC, MPST, MAL2, NUCB1, DYNLRB1, DIABLO, HAX1, CUL1, TMEM79, ERO1A, PRKCSH, JMJD8, SDHD, SRSF3, EPS15, RPL12, PDLIM2, SLC31A1, CEP170B, ADH5, TEAD3, ATP5MJ, FAF1, TMED5, SMARCC1, LCP1, GRAMD2B, PDZD11, RPS19, CST3, HDLBP, SF1, QSOX1, FH, PRKAB2, HSPA9, SLC3A2, STARD5, ARL6IP1, GDI2, SNRK, SEC63, ARPC4, PNPLA8, PGLYRP3, FAM162A, RCOR1, PLPP3, UBL5, PFKL, DDX24, FLT1, CTR9, ZFAND5, PHB2, PPP2R2A, BRD7, GPSM2, STIP1, NUCB2, ZPR1, EEF1G, TMEM59, SLC5A1, ZBTB7A, TFG, CCT3, PDCD6IP, SLC25A5, CDC42BPB, AGPAT2, POLR2F, DNAJB9, RPN1, COPS4, RPL23, JAK1, ATP5PO, NDUFS7, HTRA1, COQ2, GRHL1, EIF5B, TGM5, DDT, NFIL3, RPS13, RAB7A, GDI1, ATF3, IGLL1, ATF6, PMF1, MYO1E, PREP, ERP29, PSMA7, TMEM9B, SLC25A4, SUCO, SUPT16H, ANP32E, SLC25A24, SLC6A8, RSRC2, N4BP2L1, PPP1R10, ARF4, SND1, PNRC1, ACAA2, ATP11B, SLC9A2, MBNL1, AZI2, BPNT2, IMPDH2, POLR2G, PDLIM1, MGST1, KLC3, NDFIP2, DYNLL1, CLTC, PIAS2, IK, UCHL3, ABCD3, MYL12B, KCTD1, COPS2, MRPL30, MAPK6, STX3, TMA16, FSAF1, SERPINB5, SNX6, SCAMP2, VTI1B, TMEM70, DDI2, NDUFB11, CRIP1, TOP1, GTF2H5, IMPDH1, TPM1, KMT5B, PLK2, ANKRD22, HIBCH, ADM, SNX9, PTTG1IP, HMGB1, ARCN1, DSP, ATP6V1A, CD59, DUOX2, ARFIP2, YWHAH, POLR2L, TACSTD2, SERPINB13, GAS6, GLRX2, CD81, HBEGF, OSBPL5, SSH3, PEX19, PPTC7, PBDC1, DYNC1I2, TSC22D1, LGALSL, HIF1AN, MBD2, PRP4K, SLC25A1, RGS5, CST6, SUPT20H, HEBP2, GFM1, YBX1, CEPT1, XPOT, LAMP2, CYCS, ZDHHC3, TJP2, MT-ND6, DSTN, LIPN, CFB, CLDN1, SLC37A3, FCF1, TAX1BP1, NECTIN1, PDIA6, NIBAN2, CTSF, KIF5B, TRPV3, SF3B2, HNRNPA3, CHTOP, EGR1, NDUFC1, ERH, YES1, SPCS3, SAFB, PKP3, IL36RN, MSN, HSPA8, SCNM1, EAF1, DAPL1, PTEN, IRF6, PLAAT3, TBL1XR1, ATP1B1, PYGL, PCF11, KPNA4, GLUD1, LMNA, CLINT1, SSU72, TIMM23, SLC39A1, CTSH, COPB2, SBDS, IGFBP3, MRPS25, ANXA7, PRDX2, ATP6AP1, MYH9, CCNL2, BZW2, LMBRD1, AIFM2, SRP9, SH3BGRL3, MT-ATP8, LGALS8, SOX21, SRP14, OXR1, RANBP6, GFM2, ARL8B, IDI1, MEGF9, DYNC1H1, SULT1B1, PPP4R3B, CDKN1A, PAX9, EML4, WWTR1, HNRNPA1, AQP3, DERL1, DNTTIP2, SLC20A1, TM9SF2, DDX39B, DNAJA2, PRKCI, CCT5, COX7C, UNC45A, EIF2A, CACYBP, AASDHPPT, HERC4, TMEM141, RNF220, SLK, RIOK3, UGT2A3, CTNNB1, PLIN2, PEBP1, ERMP1, BLOC1S1, TACC2, LY6G6C, NECAP1, RPL23A, NAA50, LRPPRC, SELENOS, RPS5, AKR1A1, ENDOD1, COX8A, RND3, HSD17B13, HES2, CSTB, BRD2, ACAT1, RPS7, RWDD1, SLC9A3, SDHB, EPCAM, EIF3J, YIPF3, SELENOK, RYBP, LRRC8E, PSMA5, HDAC2, UPP1, GSTM1, ADGRF4, MYCBP2, RAB10, CLYBL, RFC1, OCIAD2, SDF4, NOP53, MRPL2, RTN4, NGRN, MCEE, CLIC3, ABHD6, CALML5, SLC25A33, NDUFA9, PQBP1, PRELID3B, PSMB4, ANKH, UBE2V2, SLC71A1, ATP5ME, SLC30A1, EEF1A1, RPS27, CETN2, SYPL1, DPF2, BTBD6, CLK3, ZFR, YWHAB, RBM5, ING1, SYAP1, TIMM17A, TMEM43, PMPCA, TNPO1, ANXA11, COX5A, LAMP1, STT3B, ATP5F1A, CLCN3, USP47, TMEM243, RPL7L1, ZNF33B, PCYOX1, NELFCD, TOB1, SLC66A2, TOP2B, RXRA, RPL38, NDUFB5, CD3G, GJA1, PIM1, CLDND1, ELOB, IFITM3, TOMM7, IMPA2, ANKRD13A, RPLP1, H2AZ2, NT5C3A, PPP2CB, CD9, G3BP2, FBXW11, NDUFC2, GNL3, NDUFS6, ATP5PB, PPDPF, DENR, COA3, IFNGR1, PDCD4, PPA2, TIPARP, BTG2, NIPSNAP2, RBM8A, CCAR1, MFHAS1, TMPRSS11A, CRYL1, DAZAP2, MRPL36, WAPL, PNRC2, SERBP1, HSPA4L, PIN4, ATP5MG, HSD17B10, CCDC6, GPC1, HDDC3, PRKAR2A, VAMP8, EHF, BAG1, DHCR24, S100A8, ITSN2, AK3, ZC3H7A, RHEB, AZGP1, RAB21, NDEL1, HSPA5, ZFP36, DCTN2, RAB18, ZNF664, SMARCA5, SEC11C, PARK7, RPL27A, TFAM, CROT, PIK3R1, COMMD4, API5, UGCG, STAU1, COXFA4, MCU, SMDT1, KRT3, CRBN, LY96, DENND10, KTN1, CTSC, NONO, ASCC2, RAB12, CASTOR1, ABHD14B, CMBL, LSM6, DBNL, CYP51A1, NDUFB2, RPL5, STXBP3, GPT, ABLIM1, ITGB1, SGK1, DLST, ZC3H15, ATP5IF1, UBE2B, FECH, ARPC3, FABP4, WDR1, MICOS13, EEF1B2, NMNAT1, COX5B, GIGYF2, EIF3G, NOC2L, NSMF, THRAP3, CCNL1, PSMD2, DSC2, NDUFS1, CCDC47, TOMM20, EXOC4, RAB5B, DECR1, AFG3L2, EPS8L2, HSP90B1, CLDN4, ALDH6A1, PGAM1, UTP25, S100A12, PFDN5, PLRG1, XPA, MRPS30, FUOM, FIS1, MT-ND5, NDUFS5, GLRX5, MANF, BLVRB, NDUFB4, UBAP2, CYP2C18, YIF1A, GLMP, BICD2, H3-3A, CPNE3, DNAJC2, NT5E, CDC42SE1, OAF, SOCS3, IER5, CNIH4, CAPN1, BCKDHA, DDB1, ABHD12, EIF4EBP2, RPL7, BUB3, TPR, EIF4EBP1, SFRP1, ERBIN, TMX2, NDUFB6, RPL28, RPL36A-HNRNPH2, LAMTOR1, POMP, CDHR4, ACADSB, ILF2, FASTK, POLE3, RAF1, COX14, PATL1, ATP5MK
Column: 41598_2018_37397_MOESM5_ESM.xlsx-DESEQ_TRANS-Unnamed_2
Caption: lane effect on the given data. In other words, as shown in Dataset S3-(2), **S4-(2)**  Dataset S3-(2)

Paper: PMC6345883 (part 2 of 17)
